Paper: PMC9988587
Source: Rummagene, which extracts columns of genes from supplementary tables. Genes are given as human symbols even where the study used another organism, and not in the table's order.

Column: main.nxml--Validation_data
Caption: Our prime qPCR array data in FABP3-silenced versus scrambled control demonstrated a total of 1**5**  Top downregulated DE mRNAs in LPS-treated HUVECs transfected with scrambled-controls versus siFABP3Gene symbolMMP1CCL2SERPINE1SOD2CTBP2IL1BIL8IL6
Genes (18): FGF2 COL1A2 ABCB1 AURKA STAT1 BIRC5 RRM2 TACC3 CDK1 KDR STAT3 TOP2A TCF7L2 MMP7 IL18 IGFBP3 CAV1 RB1

Column: main.nxml--siFABP3-_1
Genes (8): CTBP2 MMP1 CCL2 CXCL8 IL6 SERPINE1 SOD2 IL1B

Column: mmc1.docx-0-Targets
Caption: Supplemental table
Genes (13): RB1 MMP7 KRAS CDK1 PLAU PTGS2 CXCL8 IGFBP3 SPARC KDR TYMS FGF2 BDNF
